Paper: PMC11798866
Source: Rummagene, which extracts columns of genes from supplementary tables. Genes are given as human symbols even where the study used another organism, and not in the table's order.

Column: PHY2-13-e70238-s001.docx-1-Gene_name
Genes (43): BMP7, YWHAZ, RET, HIF1AN, WNT11, IL1B, VEGFA, HIF1A, SOD1, SIX2, BMP2, SIX1, LRG1, CASP8, IL6, NOS2, ACE, NFKB1, CXCL8, KDR, OCLN, TNF, CLDN5, CASP3, LCN2, RPL13A, CLDN1, PPIA, CDH1, ICAM2, VCAM1, WNT4, REN, HPRT1, GAPDH, CTNNB1, HCAR1, SUCNR1, NOS3, SOD2, IL10, GDNF, TJP1
